Paper: PMC11549924
Source: Rummagene, which extracts columns of genes from supplementary tables. Genes are given as human symbols even where the study used another organism, and not in the table's order.

Column: iovs-65-13-13.nxml-Table-Gene
Genes (11): HAS2, CEMIP2, GAPDH, HYAL2, CEMIP, ACTA2, HAS1, COL1A1, HAS3, HYAL1, FN1
